Paper: PMC2248751
Source: Rummagene, which extracts columns of genes from supplementary tables. Genes are given as human symbols even where the study used another organism, and not in the table's order.

Column: gkm970.nxml--Gene_symbol
Caption: genes that play a role in proliferation and cell cycle progression is shown in **Table 2**  Transcriptional targets of p110 CUX1 that play a role in cell cycleCCNA2CDC25ACDC25BCDC25CMAD2L1ANAPC4APC10EML4FNBP4FZR1KIF11KNSL7KNTC1LATS1NUMA1PRC1SKB1SMC4L1TOPKSTAG2CDC45LCDC7CHAF1ADNTTDTYMKMCM3MCM7MYST2ORC1LORC3LPOLAPOLA2POLD2POLD3RPA3CCNHEGFMVPPURAATRCCNG2CHES1MTBPTP53RAD51MLH1MSH6PMS1PMS2L5
Genes (48): ANAPC10, ANAPC4, ATR, CCNA2, CCNG2, CCNH, CDC25A, CDC25B, CDC25C, CDC45, CDC7, CHAF1A, DNTT, DTYMK, EGF, EML4, FNBP4, FOXN3, FZR1, KAT7, KIF11, KIF15, KNTC1, LATS1, MAD2L1, MCM3, MCM7, MLH1, MSH6, MTBP, MVP, NUMA1, ORC1, ORC3, PBK, PMS1, POLA1, POLA2, POLD2, POLD3, PRC1, PRMT5, PURA, RAD51, RPA3, SMC4, STAG2, TP53
